Paper: PMC10874534 (part 1 of 3)
Gene lists read by software from the paper's tables and supplementary files (Rummagene). Names were converted to human gene symbols, whatever the organism studied; row order is not kept.

Column: 12882_2024_Article_3490.nxml-Table_1-Gene_symbol; 12882_2024_Article_3490.nxml-Table_2-Gene_symbol
Genes (5): ALB, ATF3, DUSP1, HIF1A, JUN

Column: 12882_2024_3490_MOESM1_ESM.xlsx-Sheet1-Upregulated_DEGs
Genes (204): A2M, ABCA1, ABCC4, ACSL4, ACTG1, ACTN1, ADAM9, ADAMTS1, ADAMTS9, ADH1B, AEBP1, ALDH1A3, ALPK2, ANKRD50, ANLN, ANXA2, ANXA5, ARHGAP11B, ARHGAP29, ARL4C, ATAD2, B4GALT5, BIRC3, C1R, C1RL, C1S, C3, C6, C7, CALU, CCDC80, CCDC88A, CCL19, CCL2, CCNA2, CD163, CDC7, CDH11, CDH6, CENPF, CFB, CFH, CLDN1, COL15A1, COL1A1, COL1A2, COL3A1, COL4A1, COL4A2, COL6A3, CORO1C, CP, CRISPLD2, CTSS, CXCL16, CYBB, CYP1B1, CYP24A1, DCBLD2, DCDC2, DOCK11, DTX3L, EDNRB, EEIG2, ENPP1, ERAP2, ERO1A, F13A1, FAM111B, FAM20A, FBLN5, FBN1, FGF7, FMNL2, FMOD, FN1, FPR3, FSTL1, FYB1, GALNT1, GALNT16, GALNT7, GAS2L3, GBP2, GCNT3, GLIPR1, GPR65, GPX8, GUCY1B1, H3C7, HAVCR1, HAVCR2, HEXB, HGF, HIF1A, HNF1B, HSP90B1, HTR2B, ICAM1, IFI16, IFITM1, IFITM2, IFITM3, IFNAR2, IL1R1, IL33, IL7R, INHBA, ITGA1, ITGAV, ITGB1, ITGB3, ITGB6, ITGB8, KCNIP4, KIF23, KPNA2, LAMA2, LAMA4, LAMC1, LAMC2, LAPTM5, LPAR1, LRRK2, LTF, LUM, LYVE1, LYZ, MACF1, MALT1, MAP1B, MICAL2, MKI67, MMP14, MMP2, MMP7, MOXD1, MRC1, MS4A6A, MYOF, NABP1, NCKAP1L, NID1, NPY1R, NR1D2, NRAS, NRP1, OLFM4, OSMR, PAPPA2, PARP14, PARP9, PCDH10, PCDH17, PDGFRA, PIGR, PLA2G4A, PLTP, POSTN, PRC1, PTEN, PXDN, RNF213, SAMHD1, SBSPON, SEC24D, SERPINA3, SERPINE2, SERPING1, SFRP1, SLC34A2, SLC35F6, SLC43A3, SLFN12, SMARCA1, SNX10, SPARC, SPON1, SPRY1, SRPX2, STAT1, STEAP4, SVEP1, TFPI2, TGM2, THBS1, THBS2, TIMP1, TMSB10, TMSB4X, TNC, TNFAIP2, TOP2A, TPM1, TPX2, TRIM38, UBA6, UGCG, VCAM1, VCAN, VIM, VSIG4, VTCN1, WFDC2

Column: 12882_2024_3490_MOESM3_ESM.xlsx-miRNA-circRMA-Additional_file_3_The_specific_circRNAs_information
Genes (1295): AAK1, AAMDC, AAR2, AATF, ABCA1, ABCA3, ABCC1, ABCC2, ABCC3, ABCC4, ABCC5, ABHD5, ABT1, ACAA1, ACADVL, ACAT2, ACLY, ACO1, ACOT7, ACOT9, ACTN4, ACTR8, ADAM19, ADAP1, ADARB1, ADGRG6, ADH5, ADISSP, ADNP2, ADPGK, ADSS2, AFF4, AFG2A, AGAP5, AGFG1, AGO1, AGPAT5, AGPS, AGXT, AHNAK2, AKR1B1, AKR1C1, AKR1C2, AKR1C3, AKT1S1, ALDH16A1, ALDH9A1, ALDOA, ALG2, ALG8, ALS2, AMMECR1L, ANKHD1, ANKHD1-EIF4EBP3, ANKIB1, ANKLE2, ANKRD17, ANKRD18A, ANKRD27, ANKRD44, ANTXR2, AP1B1, AP1G1, AP1M2, AP3D1, AP5S1, APBA3, APC, APMAP, APOB, AR, ARAF, ARFGEF2, ARFGEF3, ARFIP1, ARHGAP19, ARHGAP21, ARHGAP5, ARHGEF12, ARHGEF5, ARID1B, ARPC1A, ARPC1B, ARRDC1, ASB1, ASB3, ASH2L, ASPM, ASXL1, ATAD2B, ATAD3A, ATAD3B, ATF7, ATG7, ATL2, ATL3, ATM, ATP13A3, ATP1A1, ATP1A3, ATP2B1, ATP2B4, ATP5IF1, ATP6V0E1, ATP6V1A, ATP7A, ATP9A, ATPSCKMT, ATRIP, ATRN, AURKA, B4GALT1, BAK1, BAX, BAZ1A, BAZ1B, BAZ2B, BCKDHB, BIRC6, BLCAP, BMPR2, BOLA2, BPNT2, BRCA2, BRCC3, BRWD1, BTAF1, BTBD7, BTG2, BUB1, BUD23, C2orf15, C2orf42, C2orf68, C2orf69, C3orf38, C5, C6orf89, C9orf40, C9orf72, CACNA2D1, CACUL1, CALU, CAMSAP2, CAND2, CAPN1, CAPN2, CAPNS1, CAPZB, CARHSP1, CASC3, CAVIN3, CBLB, CBLL1, CCBE1, CCDC7, CCN2, CCND2, CCND3, CCNT1, CCNY, CD109, CD151, CD164, CD44, CD58, CDC25B, CDCA7, CDK19, CDK6, CEBPZ, CENPT, CEP128, CEP250, CEP350, CEP43, CERS4, CES3, CHD1L, CHD2, CHMP1A, CHTF18, CIRBP, CIT, CKAP5, CLASP1, CLCC1, CLDN4, CLINT1, CLIP1, CLIP3, CLPTM1, CLSTN2, CMPK1, CMSS1, CMTM3, CMTM6, CMTM7, CMTR2, CNIH4, CNOT1, CNOT11, COA4, COA8, COG2, COG3, COL5A1, COL6A3, COLGALT1, COMT, COPA, COPG1, COQ5, CORO1C, COX10, COX6B1, CPEB1, CPNE3, CPOX, CPT1A, CRAMP1, CRAT, CREB3L2, CRIM1, CRKL, CRLF3, CRTAP, CRTC3, CSK, CST3, CTDSP1, CTDSP2, CTDSPL, CTNND1, CTSH, CUL7, CUX1, CYB5A, CYBRD1, CYLD, CYP4F11, D2HGDH, DAB2, DAGLB, DCAF10, DCAF16, DCAF5, DCAF7, DCAF8, DCAKD, DCTN1, DCUN1D4, DDB1, DDOST, DDX31, DDX3X, DDX3Y, DDX42, DENND11, DENND2B, DENND2C, DENND5B, DENND6A, DEPDC1, DGKE, DGKH, DHCR24, DHCR7, DHTKD1, DHX40, DHX8, DIAPH1, DIDO1, DIP2C, DISC1, DISP1, DKC1, DKK3, DMXL2, DNAJB14, DNAJC1, DNAJC13, DNM2, DNMBP, DPYD, DRAM1, DSE, DSG2, DTNB, DYNLT1, DYRK1A, E2F2, EAF1, ECPAS, EDAR, EDEM3, EEF1AKMT3, EEF2, EEF2K, EEIG2, EGLN1, EHD1, EHD4, EIF2AK2, EIF2B4, EIF3B, EIF3C, EIF3H, EIF4EBP2, EIF4G1, EIF6, ELF3, ELF4, ELK3, ELMOD3, EMC10, EMC8, EML5, ENAH, ENG, ENTR1, EPB41, EPHA2, EPHB4, ERAL1, ERBB3, ERP44, ESR1, ESYT2, EVC, EVI5, EXOC7, EXOG, EXTL3, EYA3, F11R, FAAP20, FAF2, FAM117A, FAM120A, FAM174B, FAM193A, FAM199X, FAM234A, FAM53B, FAM76B, FANCA, FANCD2, FARSA, FASN, FAT1, FBH1, FBN1, FBN2, FBRS, FBXL18, FBXO33, FBXO7, FBXW8, FCHO2, FHIP2A, FIGNL1, FLOT2, FMNL2, FOXO3, FPGS, FRAS1, FRMD8, FRS2, FRYL, FSCN1, FSTL3, FTSJ1, FUBP1, FURIN, G2E3, G3BP1, GABARAP, GALNT1, GALNT10, GALNT12, GALNT2, GALNT3, GAPVD1, GARRE1, GCN1, GDAP2, GDI2, GFPT2, GGPS1, GIMAP1-GIMAP5, GLCE, GLIS2, GLIS3, GLMP, GMCL1, GMFB, GNB4, GNE, GPALPP1, GPAM, GPAT4, GPC1, GPHRB, GPR153, GPRC5C, GPSM2, GPT2, GRB10, GRHL2, GRN, GRSF1, GSN, GTF2E1, GTF2H2C, GTF3C5, H6PD, HADHA, HAS2, HCFC2, HDAC4, HDHD3, HDHD5, HEATR1, HEATR5A, HEBP2, HELZ, HELZ2, HERC3, HIF1AN, HIPK1, HIPK2, HIPK3, HIVEP1, HIVEP3, HLCS, HMCN1, HMGXB3, HNRNPUL2, HOXB3, HP, HPCAL1, HSDL1, HSP90AB1, HSPA14, HSPA4, HSPA4L, HSPG2, HTATIP2, ICE1, ID3, IFT43, IGF2BP1, IGSF1, IKBIP, IKZF2, IL13RA1, IL16, ILF2, IMPA1, INO80C, INO80D, INPP5D, INS-IGF2, INTS15, INTS2, INTS3, INTS4, IP6K2, IPCEF1, IQGAP1, IRF1, ISLR, ISYNA1, ITGA3, ITGB1, ITPA, ITPRIPL2, ITSN2, JADE3, JAG1, JAK2, JRK, KANK1, KANK2, KAT6A, KBTBD8, KCTD10, KDM6A, KDM6B, KHK, KHNYN, KIAA0232, KIAA1217, KIAA1549, KIAA1671, KIAA2013, KIF11, KIF13A, KIF13B, KIF14, KIF16B, KIF1B, KIF20B, KIF26A, KIF4A, KLF13, KLF6, KLHL24, KMT2A, KMT2C, KMT5C, KPNA3, KPNA4, KYNU, L2HGDH, LAMB2, LAMC1, LARP1, LATS2, LCLAT1, LDLRAD3, LDLRAP1, LEPR, LEPROT, LETM1, LFNG, LGALS1, LGALS3BP, LHPP, LIMD1, LIMK1, LIX1L, LLGL2, LMAN1, LMCD1, LMF2, LMNB1, LONRF1, LPCAT4, LPP, LRG1, LRIF1, LRIG1, LRRC1, LRRC28, LRRC42, LRRC57, LRRC58, LRRC8B, LRRC8C, LRRK1, LSM14B, LSM5, LSP1, LTBP1, LTBP2, LTBP3, LUC7L2, LYPD3, LYSMD3, MAGT1, MAML1, MAN1A2, MAN2C1, MANBAL, MAP1A, MAP1B, MAP2, MAP2K1, MAP2K4, MAP3K5, MAP4, MAPK1IP1L, MAPKAPK2, MAPKAPK3, MARVELD1, MASP1, MAT2A, MAVS, MBD3, MBD6, MBNL1, MBNL3, MCC, MCL1, MCU, MCUR1, MDN1, MEAK7, MED13, MED13L, MED14, MED20, METAP2, METTL16, MFGE8, MGAT5, MIB1, MICAL1, MID1, MID2, MIEN1, MIMS1, MITF, MLEC, MLLT10, MLLT3, MMP16, MMP2, MON2, MRE11, MRI1, MRPS27, MRPS6, MSN, MSRB1, MTA3, MTAP, MTF1, MTHFD1, MTIF2, MTMR3, MTPAP, MUC13, MVB12A, MXD1, MYADM, MYBBP1A, MYCBP2, MYH10, MYH14, MYH9, MYL6, MYO10, MYO18A, MYO1B, MYO1D, MYO1E, MYO5B, MYORG, N4BP1, N4BP2L2, NAA35, NACA, NACC1, NACC2, NAE1, NAPEPLD, NAT10, NAV1, NBEAL1, NBEAL2, NBPF1, NBPF15, NCK1, NCK2, NCKAP5, NCOA4, NCOA6, NCOA7, NDC1, NDE1, NDST1, NDUFC2-KCTD14, NDUFS1, NECTIN2, NEK9, NEMP2, NF1, NFIA, NFIB, NFX1, NIBAN1, NIBAN2, NIPA1, NIPBL, NIPSNAP2, NLN, NME4, NNT, NOC3L, NOCT, NOL10, NOP53, NOP9, NOS1AP, NOTCH2, NPAS2, NPAT, NRAS, NRCAM, NRDE2, NSD1, NSD3, NSUN2, NSUN4, NT5E, NTN1, NUDCD2, NUDCD3, NUDT18, NUMA1, NUP188, NUP210, NUP35, NYNRIN, OAS3, OCLN, OFD1, OPLAH, OSBPL10, OSBPL11, OSBPL1A, OSBPL8, OSTC, OTUD3, OTUD4, OTUD7B, OTULIN, OVOL1, P4HA2, PA2G4, PACRGL, PAFAH1B1, PALM2AKAP2, PAN3, PANK4, PAPOLA, PAPSS1, PAQR7, PARD3, PARD6B, PARG, PARP1, PATL1, PBXIP1, PCDH1, PCMT1, PCNT, PCNX1, PCOLCE, PDCD6, PDE4DIP, PDIA3, PDK3, PDSS2, PDXK, PEAK1, PER3, PEX14, PFKP, PGAP1, PGM1, PGPEP1, PHF12, PHF19, PHF3, PHF6, PHTF1, PIGF, PIH1D1, PIK3CB, PIM1, PIM3, PIN1, PIP5K1A, PKP1, PLEC, PLEKHA6, PLEKHA7, PLEKHF2, PLEKHG3, PLK3, PLOD3, PLP2, PLPP5, PLRG1, PLSCR3, PLXNA2, PLXNA3, PLXNB1, PLXNB2, PMEL, PML, PNKD, POLA1, POLG2, POLQ, POLR1B, POLRMT, POMK, POPDC1, PPCDC, PPIF, PPIP5K2, PPM1F, PPP1R12B, PPP1R15A, PPP1R26, PPP1R3C, PPP4R1, PPP6R1, PPRC1, PRDM6, PRDX6, PREB, PRKCA, PRKD2, PRKD3, PRKG1, PRMT3, PRPS1, PRR14L, PRR5L, PRRC2B, PSMA1, PSMB2, PSME4, PTAR1, PTCD3, PTDSS1, PTGR2, PTK2, PTPN11, PTPN14, PTPN9, PTPRD, PTPRK, PTPRZ1, PTTG1IP, PUM1, PUM2, PUS10, PUS7, QSER1, QSOX1, R3HDM2, RAB10, RAB11FIP5, RAB22A, RAB29, RAB31, RAB34, RAB3D, RAB3IP, RABGAP1, RAD54L, RALGAPB, RAP1A, RAPGEF1, RARG, RASSF2, RB1CC1, RBL1, RBL2, RBM33, RBM47, RBMS1, RC3H2, RCBTB1, RCC2, RCL1, RDH10, RDH11, RELA, RELL1, REV1, RFFL, RFNG, RFWD3, RFX3, RGL1, RGMB, RHBDF1, RHOA, RHOC, RHOG, RHOJ, RIC8B, RIF1, RIMBP2, RIOX2, RMP64, RNASET2, RNF114, RNF135, RNF19A, RNFT1, RNGTT, RNPEPL1, ROCK1, ROR2, RPL10, RPL12, RPL22, RPL3, RPL35A, RPL37, RPL5, RPRD2, RPS3, RPS6KA4, RPUSD1, RRAS, RREB1, RRP12, RRP15, RSPRY1, RTL8A, RTN4, RUFY1, RUVBL1, RYK, S1PR3, SAC3D1, SACK1H, SACM1L, SALL4, SATB1, SBNO1, SBNO2, SCAF11, SCAMP2, SCARB1, SCD, SCN9A, SCNN1A, SDC1, SDC4, SDF2L1, SEC24A, SEL1L3, SEMA6D, SERINC1, SERINC2, SERPINE2, SERTAD2, SESN2, SESN3, SETD5, SETX, SFT2D2, SFXN1, SGK1, SGSM2, SH2B3, SH3BP4, SH3GLB1, SH3PXD2B, SHC1, SHLD2, SHPK, SHQ1, SIGMAR1, SIPA1L1, SIVA1, SKI, SKIC3, SKIL, SLC12A2, SLC12A9, SLC15A2, SLC15A4, SLC17A5, SLC19A1, SLC22A5, SLC25A1, SLC25A11, SLC25A24, SLC25A39, SLC26A2, SLC29A1, SLC2A3, SLC30A7, SLC31A1, SLC35A4, SLC35F5, SLC36A1, SLC39A11, SLC39A9, SLC43A1, SLC43A3, SLC44A2, SLC4A4, SLC61A1, SLC7A1, SLC7A2, SLC9A9, SLC9B2, SLC9D1, SLCO3A1, SLF1, SLPI, SMAD4, SMAD5, SMARCC1, SMARCE1, SMCO4, SMN2, SMTN, SMU1, SMYD5, SNAP29, SNAPC2, SNAPC3, SNRNP200, SNTB1, SNX11, SNX13, SNX27, SNX30, SNX33, SNX5, SOCS7, SORL1, SOS1, SP1, SP140L, SPCS3, SPEN, SPIN1, SPINDOC, SPOCK1, SPPL2A, SPRTN, SPTAN1, SPTBN1, SPTLC1, SQLE, SQSTM1, SRD5A3, SREK1, SREK1IP1, SRGAP1, SRGAP2, SRRM2, SRSF6, SSH2, SSX2IP, ST3GAL1, ST7, STAB1, STARD7, STAT6, STEAP3, STK11IP, STK26, STK39, STOM, STRADB, STT3A, STXBP4, SUB1, SUCO, SUN1, SUPT16H, SUPT4H1, SUSD6, SVEP1, SVIL, SYDE2, SYNRG, SYPL1, SYT15, TACC2, TACC3, TADA2B, TAF4, TAMM41, TANC1, TANC2, TAOK1, TAOK3, TARBP1, TARS2, TAS2R43, TATDN2, TBC1D13, TBC1D20, TBC1D5, TBCEL, TDRKH, TEAD1, TEC, TECPR2, TENM2, TENT2, TESC, TET1, TET3, TEX261, TF, TFAP4, TFEB, TFRC, TGFA, TGS1, THADA, THAP2, THBS2, THOC2, THRAP3, THUMPD1, TICRR, TLCD3A, TLE4, TLE5, TLN1, TM7SF3, TM9SF3, TMEM109, TMEM128, TMEM131L, TMEM143, TMEM14B, TMEM14C, TMEM161A, TMEM205, TMEM245, TMEM41A, TMEM50B, TMEM79, TMEM87B, TNFRSF21, TNRC6A, TNS2, TNS3, TOMM34, TP53BP1, TP53INP1, TPX2, TRA2B, TRABD, TRAF4, TRAF5, TRAFD1, TRAPPC10, TRAPPC8, TRIB3, TRIM11, TRIM25, TRIM29, TRIM47, TRIO, TRIP10, TRIP12, TRMT2A, TRNT1, TROAP, TRPM7, TRPS1, TSEN54, TSG101, TSKU, TSPAN14, TSPAN15, TSTD2, TTC17, TTC39C, TTF2, TTL, TTLL4, TUBA1A, TUBA1B, TUBA1C, TUBA4A, TUBB4B, TULP4, TWF1, TWSG1, TXNRD1, TYMS, UAP1L1, UBA2, UBE2D4, UBE2G1, UBE2J2, UBE4A, UBE4B, UBL4A, UBN2, UBR2, UBR4, UBXN1, UCK2, ULK2, UNC119B, UNC5C, URB1, URB2, UROD, USO1, USP10, USP14, USP22, USP24, USP53, UTP15, UTP18, UTRN, UVSSA, VAMP3, VAMP8, VAPB, VAT1, VCAN, VEZF1, VEZT, VIM, VPS11, VPS13A, VPS13B, VPS13D, VPS35, VPS36, VPS37C, VPS50, VSIG10, VWF, WARS1, WASF2, WASHC2C, WBP1L, WDFY3, WDR27, WDR45B, WDR6, WDR62, WDSUB1, WIPF1, WIPI2, WNT3, WSB1, WTAP, WWC2, WWC3, WWP2, WWTR1, XPO4, XPO6, XPOT, XRCC1, XRCC3, XRN1, XXYLT1, YAP1, YIPF2, ZBTB11, ZBTB25, ZBTB34, ZCCHC10, ZCCHC17, ZDHHC20, ZDHHC4, ZDHHC7, ZFAND3, ZFP36L2, ZFP64, ZFYVE26, ZMAT3, ZMPSTE24, ZMYM3, ZMYM4, ZMYND8, ZNF136, ZNF189, ZNF236, ZNF25, ZNF277, ZNF280D, ZNF337, ZNF350, ZNF394, ZNF395, ZNF398, ZNF408, ZNF451, ZNF460, ZNF518B, ZNF561, ZNF587, ZNF621, ZNF638, ZNF652, ZNF678, ZNF718, ZNF784, ZNFX1, ZRANB2, ZSCAN25, ZWINT, ZXDC, ZYG11B, ZZZ3

Column: 12882_2024_3490_MOESM3_ESM.xlsx-miRNA-circRMA-Unnamed_1
Genes (1045): AAGAB, AAK1, ABCC1, ABCC4, ABHD2, ABHD3, ABR, ABRAXAS1, ACACA, ACADM, ACAP2, ACSL3, ACSS3, ACTN1, ACTR3, ADAR, ADCK1, ADCY6, ADGRA3, ADGRV1, ADI1, ADK, ADPGK, AFAP1, AFDN, AFF1, AFG2A, AFG3L2, AGO1, AGO2, AGTPBP1, AHNAK, AHNAK2, AIF1L, AKAP10, AKAP11, AKAP12, AKR1C1, AKT3, ALCAM, ALDH2, ALDH7A1, ALDH8A1, ALG11, ALMS1, AMMECR1L, AMOTL2, ANGEL2, ANK3, ANKIB1, ANKRD11, ANKRD12, ANKRD17, ANKRD42, ANLN, ANP32A, ANXA1, AP1B1, AP1G1, AP3D1, API5, APOB, APOE, APRT, ARCN1, ARF3, ARF6, ARFGEF1, ARFGEF2, ARFIP1, ARHGAP18, ARHGAP35, ARHGEF12, ARHGEF18, ARID1A, ARID2, ARIH1, ARL5A, ARNT, ARPP19, ARRDC3, ARSD, ASAP2, ASCC2, ASXL1, ATAD2, ATF4, ATF6, ATF7, ATG14, ATG4B, ATL3, ATOSA, ATP1A1, ATP5F1A, ATP6V1A, ATP8A1, ATRIP, ATRN, ATXN10, ATXN7, AURKA, AXL, B3GLCT, B3GNT7, B4GALT1, BACH1, BAG4, BAZ1B, BCL2L11, BCLAF1, BCR, BDP1, BICC1, BIRC6, BLCAP, BLTP1, BMS1, BNIP3L, BOD1L1, BOLA2, BPTF, BRCA1, BRD4, BRF2, BST2, BTBD8, BTD, C1orf115, C2CD3, C2orf15, C2orf69, C3, C8orf33, CA12, CABLES1, CACNB2, CAD, CADPS2, CAMTA2, CAND1, CAPN15, CAPRIN1, CAPZA1, CASK, CAVIN2, CBL, CC2D1B, CCDC47, CCNC, CCND2, CD164, CD2AP, CD44, CD93, CDC20, CDC42, CDCA7, CDCP1, CDH11, CDK6, CDO1, CDON, CDS2, CELSR3, CEMIP2, CENPC, CEP164, CEP170, CGNL1, CHAF1A, CHD1, CHD8, CHD9, CHFR, CHRAC1, CHRM3, CLASP1, CLCN3, CLDN12, CLK1, CLSPN, CLTC, CMSS1, CMTM4, CNN3, CNOT1, CNTNAP1, COIL, COL12A1, COL6A3, COPB2, COPZ2, COQ10B, CORO1C, COX10, CPA4, CPLANE1, CPNE3, CPOX, CPSF3, CPT1A, CRAMP1, CREB3L2, CREBBP, CRTAP, CSNK1E, CSNK1G1, CSRNP3, CTC1, CTTN, CWC15, CXCR4, CYB5D2, CYBC1, CYBRD1, DAP, DAPK3, DAZAP2, DCAF17, DCBLD2, DCTD, DCTPP1, DDHD1, DDT, DDX17, DDX18, DDX21, DDX31, DDX3X, DDX42, DDX47, DDX55, DDX59, DENND11, DENND1A, DENND2C, DENND3, DENND4B, DENND5B, DGCR8, DGKD, DGKE, DGKZ, DGUOK, DHCR24, DHCR7, DHX8, DIAPH1, DIAPH2, DICER1, DIMT1, DIP2C, DLG2, DLG5, DLGAP5, DMXL1, DNAAF9, DNAJA1, DNAJB1, DNAJB6, DNAJC13, DNAJC5, DOCK11, DOCK4, DOCK6, DOCK9, DOT1L, DPYSL2, DSTYK, DTD2, DUSP5, DYNC1H1, EAF1, EBAG9, ECM1, EDEM2, EDN1, EIF1AD, EIF1AX, EIF2B1, EIF2S3, EIF3B, EIF4E, EIF4E2, EIF4G3, EIF6, ELF3, ELOF1, ELOVL5, EMC3, EML3, ENC1, ENGASE, ENTPD6, EOGT, EPB41L4A, EPHB4, EPRS1, ERC1, ERMP1, ESYT2, ETF1, ETV6, EXO1, EXTL3, EZH2, F5, FAF2, FAM120A, FAM135A, FAM168B, FAM20B, FAM91A1, FANCD2, FASN, FAT4, FBLN5, FBN2, FBRSL1, FBXO7, FCHSD2, FER, FERMT2, FGA, FHIP2B, FKBP4, FKBP5, FKTN, FLNA, FLNB, FMNL2, FNBP1L, FNIP2, FOXK2, FRAS1, FRMD6, FRS2, FRYL, FUBP1, FUBP3, FXYD3, FYCO1, FYN, FZD3, G6PD, GAB1, GALNT10, GAS2L1, GATAD2A, GDAP2, GEMIN8, GFPT1, GGCX, GIGYF2, GIMAP6, GINS4, GIT1, GJA1, GLB1, GLG1, GLIS2, GLIS3, GMFB, GNAI3, GNL3L, GOLGA1, GOLGA3, GPATCH2L, GPR176, GPSM1, GRB10, GREM1, GRIPAP1, GRK6, GSE1, GSTO2, GSTT1, GTF3C1, HACD2, HBP1, HCFC1, HEATR5A, HECTD4, HELZ, HELZ2, HERC3, HERC5, HGF, HGSNAT, HIC2, HIPK2, HIVEP3, HLCS, HMCN1, HMGCR, HMGCS1, HMGN1, HNRNPC, HNRNPK, HOGA1, HOXB4, HP1BP3, HPS3, HS3ST3B1, HSD17B11, HSF1, HSP90B1, HSPBAP1, HSPD1, HYAL1, HYCC1, ICE1, ICMT, IFI35, IGF1R, IGF2BP1, IGF2R, IGFBP5, IL1R1, ILF2, IMPACT, INO80D, INPP1, INTS2, IP6K2, IPO5, IPO9, ITFG2, ITSN1, JADE1, JAK1, JCAD, JMJD1C, JMY, KANK1, KANSL2, KDM3A, KIAA0753, KLF13, KLHL18, KLHL28, KLHL42, KLHL5, KLKB1, KMT2A, KMT2E, KNDC1, KNOP1, KPTN, KTN1, LAMB1, LARP1, LASP1, LATS1, LCLAT1, LCOR, LCORL, LETM1, LETMD1, LIFR, LLGL2, LMAN1, LMBR1, LPP, LRBA, LRCH1, LRFN5, LRIG2, LRIG3, LRP5, LRPPRC, LRRC37A3, LRRC59, LRRC8A, LRRC8B, LTBP1, LTBP2, LYG1, LYPD3, MAN1B1, MAN2A1, MAP1A, MAP1B, MAP3K13, MAP4K3, MAP4K5, MARVELD2, MASP1, MAST2, MAT2A, MATR3, MBTPS1, MCC, MCCC1, MDN1, MED1, MED13, MED14, MED27, MED7, MERTK, MET, METTL21A, METTL23, MFGE8, MFSD8, MGAT5, MICU1, MIEF1, MIMS2, MKI67, MOB1B, MORN2, MOV10, MPHOSPH8, MPHOSPH9, MPLKIP, MRM1, MRM2, MRPL30, MRPL42, MRPS6, MRTFB, MSI2, MT1F, MT1H, MTA2, MTA3, MTMR2, MTMR3, MTREX, MUC16, MXD1, MYLIP, MYO1B, MYO1E, MYO9B, MYOF, NAA25, NAAA, NAB1, NADK, NAMPT, NANS, NAV1, NCKAP1, NCKAP5, NCOR1, NCOR2, NDFIP2, NDRG1, NDRG3, NDUFAF8, NECTIN3, NEDD9, NELFCD, NFE2L2, NFX1, NIN, NIPA1, NIPBL, NISCH, NMT1, NOA1, NOL11, NOL4L, NOTCH2, NPAS2, NPIPB3, NPLOC4, NR1H3, NRBF2, NSD1, NSD2, NSDHL, NSMCE1, NSMCE4A, NT5C2, NT5C3B, NTN4, NUAK2, NUCLEOLIN, NUDT7, NUMA1, NUP188, NUP210, NUP85, NXN, NYNRIN, OAS2, OBSL1, OCIAD1, OGT, ORAI3, ORC6, OSBPL10, OSBPL11, OSBPL9, OTUD5, PAFAH1B1, PAH, PALB2, PALS1, PAM, PAN2, PAQR5, PARN, PARVA, PCDH7, PCDHGB6, PCF11, PCIF1, PCNT, PCNX3, PDCD10, PDCD6, PDE10A, PDE3B, PDLIM5, PEAK1, PGAM5, PGD, PHAX, PHC3, PHF11, PHF12, PHF21A, PHF6, PHLDA1, PHLPP1, PHLPP2, PHRF1, PI4KA, PIAS3, PICALM, PIK3CA, PIKFYVE, PIM2, PKM, PLCG1, PLEC, PLEKHA5, PLEKHA6, PLEKHA7, PLEKHG2, PLEKHG3, PLEKHM3, PLEKHO2, PLOD2, PLP2, PLSCR3, PLXDC2, PML, PNKD, PNRC2, POLA1, POLDIP3, POLR1B, POLR3E, POM121, PORCN, PPARG, PPFIBP1, PPIB, PPM1F, PPP1R9A, PPP2R3A, PRCP, PRDX1, PRKCA, PRKCH, PRKCSH, PRKD3, PRMT2, PRP4K, PRPF6, PRPF8, PRR13, PRR14L, PRRC2B, PRUNE2, PSMA3, PSMC2, PSME4, PTAR1, PTBP3, PTCD3, PTK2, PTP4A2, PTPN1, PTPN14, PTPN9, PTPRF, PTPRK, PTPRN2, PTPRS, PTTG1IP, PWWP2A, PXDN, QRICH1, QSER1, QSOX1, R3HDM1, RAB22A, RAB3GAP1, RAB7A, RABEPK, RABGAP1L, RAD18, RAF1, RANBP10, RANBP17, RAP1GAP2, RB1, RBBP8, RBFOX2, RBM33, RBM4, RBM47, RBM5, REV1, REV3L, RFWD3, RFX3, RGS3, RHOBTB3, RHOC, RICTOR, RIMOC1, RNF111, RNF13, RNF138, RNF167, RNF38, RNGTT, RNMT, ROCK1, RP2, RPA1, RPL7L1, RPL9, RPS6KA5, RRBP1, RSBN1, RTCB, RUNDC1, RUNX1, RWDD2B, S100PBP, SACS, SAMD4B, SARS2, SART1, SASS6, SCAF4, SCAMP1, SCN9A, SCNM1, SCRIB, SCYL1, SEC22B, SEC23B, SEL1L3, SEMA3F, SEMA4B, SENP6, SEPTIN3, SERPINB5, SERPINB9, SESN3, SF3A3, SF3B3, SFRP1, SH3BGRL, SH3BGRL3, SH3GL1, SH3GLB1, SH3PXD2B, SHCBP1, SHLD2, SHROOM3, SHTN1, SIMC1, SIN3B, SIPA1L1, SIPA1L3, SKIC8, SLC12A8, SLC12A9, SLC15A2, SLC16A6, SLC19A2, SLC25A12, SLC25A13, SLC25A36, SLC25A43, SLC26A6, SLC35F3, SLC37A3, SLC39A10, SLC39A9, SLC41A1, SLC43A3, SLC44A1, SLC4A7, SLC6A8, SLC71A1, SLC71A2, SLC7A11, SLCO4A1, SMAD3, SMAD4, SMARCA4, SMARCC1, SMC1A, SMCHD1, SMG1, SMG7, SMURF1, SMYD4, SNAP29, SND1, SNRNP200, SNX13, SNX14, SNX25, SOX9, SP1, SP140L, SP2, SPARC, SPATA13, SPATA20, SPATS2, SPECC1L, SPG11, SPOCK1, SPRED2, SPRING1, SPRTN, SPTLC2, SRC, SRCAP, SRRM1, SRSF3, SRSF4, SRSF9, SS18, SSU72, STAG1, STAMBP, STARD7, STAT3, STC2, STK3, STK4, STK40, STT3B, STX6, SUN1, SUN2, SUSD1, SVIL, SYNE2, TACC2, TACC3, TAF4B, TAGLN2, TANC1, TAS2R43, TASOR, TASOR2, TATDN2, TBC1D23, TBC1D24, TBC1D5, TBC1D9, TBC1D9B, TBCK, TCAIM, TCF3, TCTN3, TDP2, TENM2, TENT2, TET3, TFPI, TGFBR3, TGIF2, TGM2, THADA, THBS1, THOC2, THRA, THRAP3, TIAM2, TIMP2, TIMP3, TJP3, TM7SF3, TMCC1, TMEM219, TMEM39B, TMEM41A, TMSB4X, TMTC3, TNIK, TNKS2, TNPO1, TNRC6A, TNRC6B, TOP2A, TOP2B, TOPBP1, TOR1AIP1, TP53BP1, TPM4, TPPP, TRA2B, TRAK2, TRANK1, TRAP1, TRAPPC11, TRAPPC3, TRIB2, TRIM25, TRIM33, TRIO, TRMO, TRMT6, TRRAP, TSEN54, TSHZ1, TSLIG3A, TSLIG3B, TSPAN4, TSPAN9, TTC17, TTC21A, TTC23, TTC27, TTC3, TTC39C, TTC7B, TTF1, TTLL13, TTN, TTPAL, TUBD1, TUBE1, TUBGCP4, TWF1, U2SURP, UBA1, UBA3, UBALD2, UBAP2L, UBE2J1, UBE2L6, UBQLN1, UBR5, UFM1, UGP2, UNC119B, USB1, USP15, USP33, USP34, USP36, USP40, USP51, USP54, UTRN, VASP, VAT1, VCAN, VCPIP1, VEZF1, VOPP1, VPS13A, VPS54, VPS9D1, VTI1A, WASF2, WASHC2C, WBP1L, WDFY1, WDPCP, WDR1, WDR36, WDR45B, WDR48, WDR59, WDR6, WEE1, WNT3, XDH, XPO4, XPOT, YEATS2, YLPM1, ZBTB11, ZBTB21, ZBTB4, ZBTB8B, ZC3HAV1, ZCCHC14, ZCCHC4, ZDHHC20, ZDHHC22, ZEB2, ZER1, ZFC3H1, ZFHX4, ZFP14, ZFP90, ZFYVE9, ZMAT3, ZMIZ1, ZNF207, ZNF260, ZNF292, ZNF337, ZNF516, ZNF532, ZNF551, ZNF561, ZNF578, ZNF580, ZNF581, ZNF586, ZNF587, ZNF592, ZNF638, ZNF718, ZNF776, ZNF780B, ZNF792, ZNF8, ZNF827, ZNFX1, ZSCAN32, ZW10, ZZEF1

Column: 12882_2024_3490_MOESM3_ESM.xlsx-miRNA-circRMA-Unnamed_2
Genes (728): ABCC1, ABCC3, ABHD17B, ABL1, ABLIM1, ABTB3, ACER3, ACOT8, ACTR1B, ADAM10, ADAR, ADGRL3, ADI1, ADPRM, AFF4, AGFG1, AGPAT3, AKAP11, ALG14, ALG2, ALG3, AMBRA1, AMPD2, ANKFY1, ANKLE2, ANKRD1, ANKRD11, ANKRD13A, ANKRD17, ANKRD40, ANKRD52, ANPEP, ANTXR1, ANXA1, AP1G1, AP5M1, APAF1, APBB2, APPL2, ARFGEF1, ARHGAP35, ARHGAP42, ARHGEF7, ARHGEF9, ARID2, ARIH1, ARL6IP5, ARPC1A, ARRB2, ARRDC3, ASAP3, ASB1, ASPM, ASXL1, ATG7, ATOSA, ATPAF2, AXL, B4GALNT1, B4GALT1, BAZ1B, BAZ2A, BCAS4, BCKDHA, BCR, BDP1, BLOC1S3, BLTP2, BLTP3A, BMPR2, BOD1L1, BOLA2, BPNT2, BRWD1, BTBD9, BUB1, C1R, C2CD3, C2orf15, C5orf24, C9orf40, CALU, CAP2, CAPRIN1, CAPZB, CAVIN2, CBFB, CBX5, CCT7, CDCA2, CDH2, CDH5, CDK13, CDK19, CDK6, CDKL1, CELF1, CELSR2, CEMIP2, CENPN, CEP128, CEP63, CEP68, CFH, CHD3, CHD6, CHD7, CHD8, CHDH, CHRM3, CHST3, CILK1, CLCN7, CLDN4, CMPK1, CMSS1, CNIH4, CNOT10, CNOT6, COL12A1, COL1A2, COL27A1, COL5A1, COL6A3, COPS7B, CPSF2, CRADD, CRIM1, CS, CSDE1, CSE1L, CSNK1G1, CSRNP3, CST3, CSTF2, CTDSP2, CTNND1, CTPS2, CTSB, CTSD, CUX1, CYB5D1, CYBC1, CYBRD1, CYP2S1, DAGLB, DAZAP1, DCAF8, DCTN4, DDAH1, DDI2, DENND4A, DENND6A, DGCR2, DHTKD1, DIAPH2, DISP1, DKC1, DLC1, DLG5, DNAJC11, DNAJC5, DNM1, DNM2, DPF2, DRAM1, DSG2, DTX3, DTX3L, DUS2, DUSP5, DYNC1H1, DYSF, EBF1, ECPAS, EDAR, EDF1, EFEMP2, EIF1, EIF1AX, EIF2B4, EIF3B, EIPR1, ELAC2, ELF2, ELK4, ELL2, ELOVL6, EML3, ENTPD7, EPAS1, EPB41L5, EPHA2, ERCC1, ERLIN1, ETV6, EVC, EZH2, FAM111A, FAM114A1, FAM169A, FAM78A, FAM91A1, FANCI, FBLIM1, FGFR3, FHL3, FIP1L1, FIZ1, FLNA, FMNL2, FNBP1L, FNDC3A, FOCAD, FRMD8, FRS2, FSCN1, FUT1, FUT8, GABARAPL2, GAPDH, GART, GATAD2B, GCAT, GCC2, GCNT1, GGNBP2, GIMAP6, GINS4, GJC1, GLG1, GLIS3, GLS, GNB1, GOLGA3, GOLGA4, GOLGB1, GOPC, GPR107, GPSM1, GRINA, GRN, GSK3A, GTF2E2, GTF2H1, GUCY1A2, HADHA, HAUS1, HAUS7, HDAC2, HDLBP, HECTD4, HEG1, HERC6, HIPK3, HIVEP2, HM13, HMGCR, HMGXB4, HNRNPA1, HNRNPK, HOGA1, HOXB3, HOXB5, HPCAL1, HS3ST5, HSD3B7, IGF2BP1, IGF2R, IL16, ING5, INO80D, IP6K1, IQCC, IRAK2, ISG15, ITCH, ITFG2, ITGA1, ITPKB, JADE2, JAK1, JAM3, JARID2, JMJD1C, JMY, JRK, JUP, KANK1, KAT6B, KDM3B, KDM4A, KHDC4, KHNYN, KHSRP, KIAA1328, KIF1B, KIF21B, KLF13, KLF3, KLHDC2, KPNA6, LANCL1, LARS1, LATS1, LBR, LCLAT1, LCOR, LFNG, LMNA, LMO7, LONP2, LOX, LRATD2, LRRC8C, LRRC8D, LSS, LURAP1, LY6E, LYRM7, LYSMD3, MACF1, MALL, MAML1, MAN1A2, MAOA, MAP2K1, MAP3K13, MAP3K4, MAPK1, MAPKAP1, MAPRE1, MARK2, MATR3, MAVS, MBD3, MCCC2, MCM10, MCM5, MCU, MDM4, MEAF6, MEAK7, MED1, MED12, MED13L, MESD, MGAT2, MGAT5, MIB1, MICAL3, MIEF1, MIER2, MKI67, MLEC, MLLT10, MPHOSPH8, MPI, MPP2, MRM2, MRPL30, MRPL53, MRPS12, MSRB3, MTHFD2L, MTMR3, MTPN, MTSS2, MTUS1, MUC16, MYBL1, MYH9, MYO5A, MYO5C, MYORG, NACC1, NAE1, NAV1, NBAS, NCOA1, NCOA6, NCOR1, NCSTN, NDOR1, NDRG1, NDST1, NDUFB11, NDUFV3, NECTIN2, NES, NFATC3, NFX1, NFYC, NIBAN1, NIN, NME3, NMT2, NOC3L, NOM1, NOMO3, NONO, NPAS2, NPIPB3, NRG2, NSD1, NT5DC3, NTNG1, NUAK2, NUDCD3, NUMA1, NUP35, NUP42, NUSAP1, NXPE3, OBSL1, ORC1, OXCT1, P4HA2, PACS2, PAFAH1B1, PAICS, PARD6B, PCBD1, PDCD11, PDZD8, PEA15, PES1, PEX26, PGAM5, PGAP6, PHF20L1, PHLPP2, PISD, PJA2, PLA2G15, PLCXD1, PLEC, PLEKHA7, PLEKHM2, PLEKHO2, PLOD3, PLXNB1, PM20D2, POLH, POLR2M, POLRMT, PPFIBP1, PPIF, PPM1A, PPM1F, PPM1G, PPP1R37, PPP3CB, PPP4R1, PPP4R3B, PRDX6, PRICKLE4, PRKAR2A, PRKCA, PRKCI, PRR13, PRR14L, PRRC2B, PRRC2C, PRRG4, PRRT3, PSMC3, PSMD2, PSMD5, PTCD3, PTK2, PTK7, PTOV1, PTP4A2, PTPRB, PTRH2, PUM1, PUM2, PXDN, QRICH1, QSOX1, R3HDM2, RAB15, RAB22A, RAB36, RAB3IP, RABEP1, RACK1, RAD51D, RANGAP1, RAPGEF1, RB1, RB1CC1, RBM27, RBM3, RBM41, RBM6, RBMXL1, RECQL4, RER1, REV3L, RFC2, RHBG, RHOC, RHOV, RHPN1, RIMS2, RNF123, RNF169, RNF2, RNGTT, RNPEPL1, RPL13A, RPL32, RPRD1A, RPS23, RREB1, RRP1B, SACK1H, SCAF8, SCAP, SCARA3, SCFD1, SDC1, SEC24C, SEC24D, SELENON, SEMA4C, SEMA4D, SEPTIN7, SEPTIN8, SERPINE1, SERTAD1, SERTAD2, SETD5, SF1, SF3B3, SFMBT1, SFPQ, SGO1, SH3D19, SIPA1L1, SIPA1L3, SLC12A8, SLC1A4, SLC20A2, SLC25A1, SLC27A3, SLC35D4, SLC35E2B, SLC35H1, SLC38A2, SLC4A5, SLC4A7, SLC7A11, SLC7A6, SLC9A8, SLU7, SMAD2, SMARCC1, SMG6, SMURF1, SNAPC3, SNRK, SNTB1, SNU13, SNX27, SOCS7, SON, SP1, SPAG9, SPATS2, SPIN1, SPIRE2, SPOCK1, SPSB1, SRGN, SRPK1, SS18, SS18L2, SSBP1, SSH2, SSR4, STAT2, STAT3, STK17A, STK3, SUCLA2, SUGP2, SUMF2, SUSD6, SYNE1, SYNE2, SYNGR1, SYNJ2, SYNRG, SYT7, TACC2, TACC3, TAF1, TAF13, TAF8, TAMM41, TANC1, TANC2, TAS2R43, TBC1D24, TBC1D5, TCF4, TCP1, TEAD1, TET2, TFPI, TFRC, TGFBR3, THRAP3, THY1, TIAM2, TINAGL1, TLCD4, TMCC1, TMED3, TMEM109, TMEM115, TMEM120B, TMEM167B, TMEM245, TMEM250, TMEM35B, TMEM41A, TMTC1, TNFRSF10B, TNIP2, TNKS2, TNPO1, TNRC6C, TNS1, TNS3, TPP2, TPPP, TRA2B, TRAPPC10, TRAPPC12, TRIM14, TRIM35, TRIM8, TRIO, TRPC4AP, TRPM7, TSPAN14, TSPAN9, TTC33, TTF2, TTLL5, TUBGCP5, TUT4, TWSG1, TXLNA, TXNRD2, U2AF2, UACA, UAP1, UBE3C, UBN1, UBN2, UBP1, UBR4, UBXN2A, UGDH, UGP2, UGT3A2, UQCR11, USB1, USF2, USP13, USP15, USP34, USP54, USP9X, UST, VDAC1, VIRMA, VPS13D, WASHC2C, WDR27, WDR48, WDR5, WEE1, WNT3, WSB1, WTAP, WWC3, XPNPEP3, XPR1, XRN1, XXYLT1, YPEL3, ZBTB18, ZBTB43, ZC3HAV1, ZDHHC14, ZDHHC20, ZDHHC22, ZDHHC9, ZFP14, ZFYVE1, ZHX3, ZKSCAN1, ZMYM4, ZMYM6, ZNF100, ZNF174, ZNF320, ZNF33B, ZNF395, ZNF561, ZNF585A, ZNF586, ZNF587, ZNF621, ZNF8, ZNF800, ZNF808, ZNF83, ZNF853, ZRANB1, ZWINT, ZXDC
